Paper: PMC11252281
Gene lists read by software from the paper's tables and supplementary files (Rummagene). Names were converted to human gene symbols, whatever the organism studied; row order is not kept.

Column: 41392_2024_Article_1856.nxml-Table_2-Target
Genes (8): CD19, CD22, CD33, EGFR, ERBB2, TF, TNFRSF17, TNFRSF8
